Gene lists read by software from the paper's tables and supplementary files (Rummagene). Names were converted to human gene symbols, whatever the organism studied; row order is not kept.

Genes (14): ASXL1, ASXL2, CREBBP, DNMT3A, EP300, EZH2, JARID2, KAT6A, KDM5A, KDM6A, KMT2A, NSD1, SUZ12, TET2
Column: fped-10-975819.nxml--Gene
Caption: molecules that inhibit epigenetic regulators activity are currently studied in various clinical trial stages (**Table 2**)  Clinical trials of epigenetic targeted therapies in pediatric AMLDNA methyltransferasesIDH1IDH2Histone deacetylasesDOT1L

Paper: PMC9485478
